Paper: PMC3527550
Gene lists read by software from the paper's tables and supplementary files (Rummagene). Names were converted to human gene symbols, whatever the organism studied; row order is not kept.

Column: pone.0052555.pdf-0-Gene
Genes (25): TCIM S100P IL6 KRT86 C1QTNF1 KRT17 TGFBR2 OLFML1 ALDH1A3 RNH1 SLC1A3 HSF2BP C9orf152 CCL20 IRAK2 CCN1 MT2A ACTA2 PUDP JAK1 DAZAP2 TBC1D2 CLCA2 SLC16A6 MICA

Column: pone.0052555.s006.doc-0-1_5_fold-change_1
Caption: **Table S1**  mRNA expression analysis under conditions of miR-17-5p over-expression. (DOC)  Click here for additional data file
Genes (38): KIF23 TSC22D3 MKRN1 CNOT11 TMEM64 FASTK CYBRD1 C2CD2 NKIRAS1 CHPF JAK1 TBC1D2 DAZAP2 ASAP2 FBH1 ETF1 ICMT PMM2 PPP3R1 KATNAL1 MICA WDR74 PRRC2C TMEM9B PPIF UBE2O RNH1 IRAK2 TNFRSF21 IL6 NETO2 FYCO1 PNKD TGFBR2 OXR1 TMEM41A LIMA1 PUDP

Column: pone.0052555.s006.doc-1-1_5_fold-change_1
Caption: **Table S1**  mRNA expression analysis under conditions of miR-17-5p over-expression. (DOC)  Click here for additional data file
Genes (58): EML4 IRAK2 C9orf152 DNAJC12 CCN1 PRRC2C MT2A PLCXD1 CITED2 MRPL24 RELB TGFBR2 MUC1 TVP23B SNRPC M6PR ARPC4 C1QTNF1 PPM1B DCPS ETS2 GNB1 C9orf40 C2CD2 MICA TBC1D2 TMEM9B WDR4 PFKP MT1A SLC35A1 BUD23 RNH1 BIRC3 NKIRAS1 DAZAP2 NABP1 TSC22D3 ARID5B SLC11A2 FYCO1 PHLDA2 TENT5C PNKD TNFAIP1 TRIM2 CASP1 ARID3A IL6 PUDP ASAP2 DDAH1 DNAJB6 PMM2 RAB32 PSAT1 JAK1 EGR1

Column: pone.0052555.s006.doc-2-1_5_fold-change_1
Caption: **Table S1**  mRNA expression analysis under conditions of miR-17-5p over-expression. (DOC)  Click here for additional data file
Genes (65): CRYAB KRT17 TAC3 ACTA2 FGFR3 SRGN C1S SLC16A6 ADAM9 TST SLC1A3 CLCA2 AOX1 MGP SCNN1A RNH1 C1QTNF1 GDF15 S100A4 ANO2 DAW1 SBSPON SUSD2 MUC1 ZNF467 TNFSF9 SNCG IL32 GPR37 C9orf152 LDLR KRT86 STEAP4 PITPNC1 SLC12A3 PPFIBP2 TMPRSS3 SPINK4 RGS2 C2CD2 SNRPC HSF2BP ENO3 DNAJC12 CA9 SERPINB8 S100P VAV3 TESC BIRC3 CRIP1 TBC1D2 CCN1 IRAK2 FYCO1 CCL20 ALDH1A3 MMP12 NKD2 KRT8 ACKR3 OLFML1 WDR54 IL6 TCIM
